Gene lists read by software from the paper's tables and supplementary files (Rummagene). Names were converted to human gene symbols, whatever the organism studied; row order is not kept.

Genes (51): CCDC97 TRAPPC10 IRF7 MIDEAS LAIR1 ISG15 DNAJC5 DACT2 EPSTI1 MGRN1 DYSF AKTIP NFIA TBX15 SNRK VPS13D DHRS3 PXN MX1 ITGA2B USP18 IFI44L KIF23 PLXDC1 SDHAF2 ARRB1 SLC38A10 ATP8B2 TMEM63A BRF1 HHLA1 BASP1 RAB27A SORL1 PARP14 MANBA KLHDC1 ZBTB4 IRF9 ARHGAP26 PDGFB MAFF PURB STAMBPL1 FAM78A SH3GL1 VPS13A ITGA6 CACNA2D3 ZC3H12C GLUD1
Column: CTM2-15-e70267.nxml-TABLE_2-Gene

Genes (174): SLC44A2 BIN1 CYTH3 TTC19 GC TNFRSF13C FRMD4A GALP SLC6A18 PHLDA2 C17orf107 GSK3A LMO4 EFCAB8 PARP9 IQCC UNC13D TTBK2 SLC35B3 KLHDC1 ZSCAN2 PODXL2 LDLRAP1 EIF3J POU3F2 MAP2K2 ZXDC OSR2 IMPDH2 LAIR1 NDUFA13 RASL10B PURB USP18 GNB4 JARID2 DCTN1 ATP5PO ZNF852 ZNF395 KCNIP1 NDRG1 MAP3K11 COX19 EDARADD BBX SLC35H1 LRRFIP1 KTI12 DHX57 IFI27 DMRTA1 GNAS NIPAL2 DNAJC5B TMTC3 ECPAS F7 RIMOC1 HACL2 MBP ZNF282 ZSCAN22 CDK16 MPC1 SORBS3 EDN2 ZNF385A TRPT1 DTNBP1 FAM78A DAP NDUFB6 RANBP10 IFIT3 KLF6 H2BC11 MB21D2 EDNRA DHRS3 C1GALT1C1 ZBTB4 ISG15 OCA2 TMEM217 PFN2 SORL1 H6PD PRKD3 AOPEP HSF2 SLC4A11 GALNT2 SLC15A4 MX1 ERVV-2 BMI1 DHPS TFDP1 EPSTI1 POFUT2 GLUD1 FAM168B ATXN1 AP4M1 TMEM204 ALKBH3 NELL2 COX7A2L NAP1L5 JAK1 CCDC85C GCNT7 TBX15 NUDCD2 ESX1 UBE2Q2 TMEM242 LHX2 RNF26 ARF4 KCNG1 DTX4 ARRB1 CERK LMAN2 P4HA1 IL7R PLXDC1 SPPL3 NFIA ELAVL2 TSSC4 MIDEAS CCN1 ITGA6 HSD17B4 CDC7 XYLT1 ZFP36L2 LDLRAD3 NRN1L PLXNA1 TBC1D22A LRRC61 RBFOX3 HMMR SLC12A5 ZC3H4 GNGT2 H2BC26 SMC4 RAB27A DNAJC21 IFI44L MAP4 ZNF816 TIMM44 EEIG1 PLA2G2D RASL11B DKK3 CCDC97 HHAT LRFN1 UNG ZNF772 QTRT1 APLP2 DUSP18 ACSF3 MED15 ACTN1 TMCC2
Column: CTM2-15-e70267-s002.xlsx-ST1-Unnamed_2

Genes (19): SMC4 XYLT1 ELAVL2 TTBK2 ZNF395 RBFOX3 SORL1 AP4M1 SORBS3 ACTN1 CCDC97 PLXNA1 LHX2 APLP2 LMAN2 GALNT2 LMO4 NDUFA13 NRN1L
Column: CTM2-15-e70267-s002.xlsx-ST2-Unnamed_2

Genes (9): TNFRSF13C PRKD3 RNF26 TSSC4 XYLT1 SPPL3 ZFP36L2 NELL2 HHAT
Column: CTM2-15-e70267-s002.xlsx-ST3-Unnamed_2

Paper: PMC11896887
